Paper: PMC10266067
Source: Rummagene, which extracts columns of genes from supplementary tables. Genes are given as human symbols even where the study used another organism, and not in the table's order.

Column: JEM_20220381_TableS1.xlsx-Sheet1-Unnamed_1
Caption: normalized enrichment score (NES) calculated by GSEA for an ad hoc signature collection (see **Table S1**)  shows the MySigDB Hallmark signature collection  Click here for additional data file
Genes (50): ACOT7 ADAM8 ADGRG1 ATP2B4 B4GALT1 CALD1 CCL2 CD55 CLCF1 COL1A1 DENND2C DKK3 EPHA2 FLNB FOSL1 G0S2 GABARAPL1 GLIPR1 HK2 HPSE IER3 INPP1 KCNN4 LPAR2 MFSD2A NDRG1 NIPAL1 NT5E PLAUR PPBP PTPRE RRP9 S100A6 SDC1 SEMA4B SERPINE2 SESN2 SLC16A3 SNAI1 SPARC SPRY4 STX1A TGFA TGFB2 TNFRSF10B TNS1 TPM1 TRIB1 TUFT1 VEGFA
